Gene lists read by software from the paper's tables and supplementary files (Rummagene). Names were converted to human gene symbols, whatever the organism studied; row order is not kept.

Genes (5): PAX2, LRP5, LATS2, PDK1, MYC
Column: 10495_2025_Article_2114.nxml-Table_1-Components_in_Wnt_signaling

Paper: PMC12167289
